Paper: PMC11513043 (part 1 of 2)
Gene lists read by software from the paper's tables and supplementary files (Rummagene). Names were converted to human gene symbols, whatever the organism studied; row order is not kept.

Column: 41525_2024_Article_436.nxml-Table_2-Gene_s
Genes (70): SETD5, SPAST, DMD, SMAD4, ANAPC1, TUBA1A, SGCA, NAA15, NIPA1, FRG1, DNM2, NPHP1, KMT2D, STX11, DYNC1H1, REEP1, COL6A3, RIMS1, CLP1, SMARCA4, MAF, SPG7, SPTAN1, LAMA2, SRRM2, SGCG, ATAD1, PRKCG, PLP1, PDK3, NFIB, KIF1A, ITPR1, ACTB, LPIN1, VCP, PALB2, PIGW, PIEZO2, NF1, CAPN3, SPTBN2, KANSL1, MEIS2, OPHN1, APC, NEFH, MYLK2, CDH1, COX10, KLC2, AUTS2, DHTKD1, NDE1, TMEM106B, CYB5R3, COLQ, MYPN, SMCHD1, TBC1D24, CSNK2B, SLC6A1, ATL1, AMPD2, TTN, PDE4D, C19orf12, FDFT1, ALDOA, TUBA3E

Column: 41525_2024_Article_436.nxml-Table_2-Ensembl75_Gene_ID
Genes (73): RIMS1, SMARCA4, SRRM2, NFIB, SMAD4, MAF, MEIS2, TBC1D24, OPHN1, PDK3, KANSL1, TMEM106B, LPIN1, NIPA1, SPTAN1, SGCG, SPAST, ALDOA, KIF1A, SMCHD1, PRKN, NF1, PIEZO2, DYNC1H1, TUBA1A, ANAPC1, DHTKD1, SPG7, PDE4D, NDE1, COL6A3, SPTBN2, ITPR1, PRKCG, PLP1, MYPN, NPHP1, CYB5R3, KLC2, DNM2, CDH1, COLQ, CLP1, VCP, CRPPA, SETD5, ATL1, STX11, NAA15, FRG1, PALB2, C19orf12, TUBA3E, DMD, REEP1, LAMA2, BICRA, NEFH, ATAD1, TTN, ACTB, CSNK2B, KMT2D, AUTS2, AMPD2, PIGW, CAPN3, SGCA, SLC6A1, FDFT1, COX10, APC, MYLK2

Column: 41525_2024_436_MOESM1_ESM.pdf-1-Ensembl75__Gene_Symb_ol; 41525_2024_436_MOESM1_ESM.pdf-1-Current_HGN_C_Gene_Symb_ol
Genes (36): ABCA5, ACADVL, AAAS, ABCA2, ABCD4, ABHD12, ABCC9, ACADSB, ACADM, ABHD6, AARS2, ABAT, ACACB, AACS, ABI2, ACADS, ABCB4, ABCG5, ABCB11, ACAT1, ABHD5, ACAD9, ABCC8, ABL1, ABCD1, AASS, ABCB7, ACAD8, ACACA, A2ML1, AARS1, ACBD5, ABCA13, ABCA1, ACAT2, ABCG8

Column: 41525_2024_436_MOESM1_ESM.pdf-2-ACBD6; 41525_2024_436_MOESM1_ESM.pdf-2-ACBD6_1
Genes (42): ADAMTSL2, ADA, COQ8A, ADH5, ACD, ADM, ACP5, ACHE, ACTL6B, ACER3, ADAMTS9, ADAM33, ACTL6A, COQ8B, ACTB, ACSL4, ACVR1, ADD3, ADAM22, ADIPOR1, ADAR, ACSF3, ADARB1, ADNP, ACO2, ADCY5, ACTC1, ADCY6, ADAMTS2, ACTA1, ADAM28, ACY1, ADCY3, ACOX2, ADAMTS10, ACY3, ACOX1, ACTG1, ADAT3, ADPRS, ACTN2, ADK

Column: 41525_2024_436_MOESM1_ESM.pdf-3-ADRA2B; 41525_2024_436_MOESM1_ESM.pdf-3-ADRA2B_1
Genes (40): AGO4, AFF4, AHCY, AIP, AGAP2, AGL, AIFM1, AGO1, AHSG, AGRN, AK1, AFF3, AGPAT2, AIMP1, AHDC1, AKAP9, AHNAK2, AGTPBP1, AIMP2, AFF2, ADSL, ADSS1, AHI1, AFG3L2, AHNAK, AGBL2, AGA, AIRE, AGXT, AKR1D1, AKAP6, AGK, AGAP1, AGMO, AGO3, AGO2, AGPS, AK2, AGTR2, AIPL1

Column: 41525_2024_436_MOESM1_ESM.pdf-4-AKT1; 41525_2024_436_MOESM1_ESM.pdf-4-AKT1_1
Genes (40): ALG12, ALG13, ALAD, ALDH5A1, ALDOA, ALG8, ALPK1, ALKBH8, ALDH3A2, ALX3, ALAS2, ALG6, ALDH1A3, ALMS1, ALS2, ALOX12B, ALG10, ALOXE3, ALG14, AMHR2, ALDH4A1, ALDOB, AKT3, ALG3, ALDH6A1, ALG2, ALDH18A1, AMACR, ALX4, AMER1, ALG9, AMER2, ALPK3, ALDH7A1, ALK, ALG1, ALPL, ALG11, ALX1, AMBRA1

Column: 41525_2024_436_MOESM1_ESM.pdf-5-AMMECR1; 41525_2024_436_MOESM1_ESM.pdf-5-AMMECR1_1
Genes (36): AMPD2, AP2M1, ANAPC2, AP3S2, AP4E1, AP4M1, ANKHD1, AP1S2, ANK2, AMT, AP1B1, AP2S1, AP5Z1, ANXA11, AMZ2, ANO1, ANKLE2, AP4B1, AP3D1, AP1S1, AMN, ANO5, AP3B1, ANKRD11, ANKRD1, ANG, ANAPC1, ANTXR1, ANKS1B, ANO3, ANKH, ANKRD26, ANK3, ANO10, AP3B2, AP4S1

Column: 41525_2024_436_MOESM1_ESM.pdf-6-APBA2; 41525_2024_436_MOESM1_ESM.pdf-6-APBA2_1
Genes (44): APPL2, ARIH1, AREL1, AQP2, APP, ARFGEF2, AR, ODAD2, ARL3, APOA1, ARID2, ARHGDIA, ARF1, ARHGEF6, AQP10, ARHGAP15, APTX, ARHGAP21, APRT, ARHGAP35, ARHGAP31, APOO, ARHGAP32, APOE, ARL14EP, ARL6IP1, ARL13B, ARHGEF10, ARHGEF9, ARG1, COA8, AQP4, ARL6, ARHGAP33, ARID1A, APC2, APC, ARHGEF2, ARID1B, ARCN1, NAXE, APOA5, APOB, APOC2

Column: 41525_2024_436_MOESM1_ESM.pdf-7-ARMC5; 41525_2024_436_MOESM1_ESM.pdf-7-ARMC5_1
Genes (40): ATG5, ASH2L, ATP10D, ASNS, ASPA, ASXL2, ATL1, ARV1, ATF7IP, ASXL3, ARX, ASS1, INTS13, ATP13A1, ARSA, ATM, ASCL1, ASXL1, ATAD3A, ATOH1, ARNT2, ATIC, ASH1L, ASTN2, ATL3, ASCC3, ASPM, ARSL, ASCC1, ASTN1, ATP13A2, ASAH1, ARSB, ATG7, ATAD1, ASL, ARMC9, ATN1, ATP1A1, ATCAY

Column: 41525_2024_436_MOESM1_ESM.pdf-8-ATP1A2
Genes (40): ATP6V0A2, B3GALT6, ATP6V1B2, ATP6AP2, ATP5F1D, B3GLCT, ATXN1, ATR, ATRX, ATRN, ATP6AP1, AUTS2, ATP2C2, ATP7B, ATP5F1E, ATP2B1, ATP1A3, ATXN3, AUH, ATXN10, ATP6V0A1, ATP6V0C, ATXN7, B3GAT3, ATP2B3, ATP8A2, ATP8B1, ATPAF2, ATP1B1, AVPR2, ATXN2L, ATP2A1, ATP7A, ATXN2, ATP6V1A, B3GALNT2, AXIN1, ATP5F1A, AXIN2, ATP2A2

Column: 41525_2024_436_MOESM1_ESM.pdf-8-ATP1A2_1
Genes (41): ATP2B1, ATP6V0C, ATPAF2, ATRX, ATP1B1, AVPR2, ATP6V0A1, ATP5F1E, ATP2A2, ATP7B, ATP5F1A, AUTS2, ATXN1, ATXN3, B3GLCT, ATP6V1B2, B3GAT3, AUH, ATP1A3, ATP5F1D, ATRN, ATP6V0A2, ATP7A, AXIN1, AXIN2, B3GALNT2, ATXN2, ATP2C2, ATP6AP1, ATP8B1, CEP131, ATP2A1, ATXN2L, ATP6V1A, ATP8A2, ATP6AP2, ATXN10, B3GALT6, ATP2B3, ATR, ATXN7

Column: 41525_2024_436_MOESM1_ESM.pdf-9-B3GNT1; 41525_2024_436_MOESM1_ESM.pdf-9-B4GAT1
Genes (40): B4GALT1, BBS2, BBS7, BBIP1, BDH1, BBS4, BCAS3, BCAP31, BAZ2B, BAAT, BCS1L, BDNF, B9D2, BAP1, BAZ1B, BCKDHA, BCL11A, BCKDK, BCHE, BIN1, BICD2, B9D1, BBS9, B4GALNT1, ADGRB3, BCORL1, BBS12, BARD1, BCOR, B3GNT6, BEAN1, BCKDHB, BBS1, BCL11B, B4GALT7, BCAT2, BBS10, BBS5, BAZ1A, BAG3

Column: 41525_2024_436_MOESM1_ESM.pdf-10-BLM
Genes (39): BRAT1, BRCA2, BMPR1A, BTN3A2, UQCC3, BTN2A2, BRWD3, BSND, BTN1A1, BUB1B, BPTF, BRAF, BPIFB6, BSN, BRWD1, BMP4, BRPF1, BRIP1, TSPOAP1, CCDC186, BRF1, BTK, BTD, BTF3, BUB3, BRCA1, BRD4, BOLA3, BMPR1B, BSCL2, BRSK2, POPDC1, FERRY3, BUB1, BRD3, BOD1, BMP1, BMPER, HIKESHI

Column: 41525_2024_436_MOESM1_ESM.pdf-10-BLM_1
Genes (40): BOLA3, BTN3A2, BUB3, BRD4, BRCA1, POPDC1, BMPR1A, TWNK, UQCC3, BRPF1, BRIP1, BPIFB6, BUB1B, BRAT1, BOD1, BSN, BMPER, BTN2A2, BTF3, BMP4, BRSK2, BRCA2, BMPR1B, BSCL2, BRF1, HIKESHI, BUB1, TSPOAP1, BSND, BRWD1, BTD, BTN1A1, BTK, BRWD3, BRD3, BRAF, FERRY3, CCDC186, BMP1, BPTF

Column: 41525_2024_436_MOESM1_ESM.pdf-11-C12orf57; 41525_2024_436_MOESM1_ESM.pdf-11-C12orf57_1
Genes (36): CACNA1B, CARNMT1, C2CD3, RMP64, CACNA1G, CACNA1I, C1QBP, CACNA1H, CACNA2D2, SPOUT1, CACNA1S, VPS35L, CACNA1C, C19orf12, CABP7, CACNA2D3, CPLANE1, TRAPPC14, C9orf72, CA2, CA8, CA5A, TEDC1, NDUFAF8, CCDC32, C2orf42, C22orf31, CACNA1D, C16orf90, CFAP418, MTRFR, MICOS13, CACNA1A, CACNA1E, CACNA2D1, CFAP276

Column: 41525_2024_436_MOESM1_ESM.pdf-12-CACNB2; 41525_2024_436_MOESM1_ESM.pdf-12-CACNB2_1
Genes (39): CACNG2, CARS1, CACNG7, CAPN3, CADPS2, CASR, CALM2, CALM1, CAPN12, CAPN10, CAPG, KNL1, CAMK2B, CASQ2, CAPN15, CASP2, CACNB4, CAD, CAMK2G, CAMTA1, CAPS2, CALR3, CARS2, NAXD, CASQ1, CAPN9, CADPS, CAPRIN1, CAPZA2, CAPN1, CAMK2A, CAMK1D, CASK, CASZ1, CANT1, CAV3, CAMK4, CAPS, CAT

Column: 41525_2024_436_MOESM1_ESM.pdf-13-CBL; 41525_2024_436_MOESM1_ESM.pdf-13-CBL_1
Genes (47): CDK5, CDC73, CCNL2, CCDC47, CBS, CDH11, CCNK, CCDC174, CDK5R1, CDK19, CCNA2, CC2D1A, CCDC88A, CDC45, CCNF, CCDC88C, CBX4, CCNT2, CDH1, CC2D2A, CCDC82, CCDC8, CDC6, CCNH, CDK4, CCAR2, CCDC28B, CDH15, CD163L1, CDH2, CCND2, CEP83, CDK16, SVBP, CDC42BPB, CDH4, CCT5, VMA22, CD96, CDC42, CCDC22, CDK13, CDK10, CDCA7, CCBE1, CCDC78, CBY1

Column: 41525_2024_436_MOESM1_ESM.pdf-14-CDK5RAP2; 41525_2024_436_MOESM1_ESM.pdf-14-CDK5RAP2_1
Genes (45): CENPT, CEP85L, CDKN2A, CEP63, CDKN1C, CFL2, CDKN2C, CEP104, CEP290, CEP57, CHAF1B, CEP120, CHCHD2, CPAP, CHD1, CDKN1B, CDKL5, CEP41, CDKN1A, CEBPA, CEP135, CDON, CELSR2, CDKL1, CEP55, CELF2, CDK6, CDK9, CEP76, CHAT, CEP97, CDKN2B, CEP89, CERS1, CEP85, CENPF, CDT1, CEP19, CHAMP1, CEP164, CENPE, CEP152, CDK8, CDKN2AIP, CHCHD10

Column: 41525_2024_436_MOESM1_ESM.pdf-15-CHD1L; 41525_2024_436_MOESM1_ESM.pdf-15-CHD1L_1
Genes (46): CHMP1A, CIC, CLCNKA, CLCNKB, CLCN6, CHRNB1, CKAP5, CHRNB2, CLCN4, CHD9, CINP, CHP1, CHKB, CHRNE, CHEK2, CHRNA7, CIT, CLCN2, CHMP2B, CHST14, CHRNA1, CHST3, CHD4, CHD6, CHRND, CHRNG, CHSY1, CHRM3, CLCN7, CHD8, CHRNA2, CIB2, CHD7, CISD2, CLASP1, CHMP2A, CKAP2L, CHD5, CHST6, CHST5, CHRNA4, CHD3, CLCN1, CHD2, CHL1, CHEK1

Column: 41525_2024_436_MOESM1_ESM.pdf-16-CLDN16; 41525_2024_436_MOESM1_ESM.pdf-16-CLDN16_1
Genes (41): CNTN3, CNOT3, CLN5, CNTN5, CNTN1, CNBP, COASY, COG1, CNPY3, CLPP, CNOT4, CNTNAP2, CNTN4, CLIC2, COA7, CLN6, CNOT2, CNOT1, CLIP1, COA6, CLP1, CLSTN2, CMAS, COA3, CNKSR2, CLPB, COG4, CLTCL1, CLHC1, CLMN, CNTNAP4, CLN3, CLPTM1, CNKSR1, COG2, CLDN19, CNTNAP1, CLTC, COG5, CLN8, CNNM2

Column: 41525_2024_436_MOESM1_ESM.pdf-17-COG6; 41525_2024_436_MOESM1_ESM.pdf-17-COG6_1
Genes (38): COQ5, COG7, COL1A1, COL2A1, COLGALT1, COL1A2, COL6A2, COL27A1, COL4A1, CERT1, COLEC11, COL12A1, COLEC10, COL13A1, COL5A1, COX15, COQ7, COL3A1, COX14, COL25A1, COX16, CORO1A, COQ6, COL9A3, COPB1, COLQ, COQ4, COL6A3, COL18A1, COX20, COPB2, COL4A2, COG8, COX10, COX4I1, COQ2, COQ9, COL6A1

Column: 41525_2024_436_MOESM1_ESM.pdf-18-COX4I2
Genes (43): COX7B, CRLF1, COX6A1, CSF1R, CRADD, CPT1A, CSNK1G1, CTH, CRAT, CPS1, CTC1, COX6B1, CPA6, CTNNA1, CSNK1D, CSDE1, CSTF2, CRBN, CSPP1, CSNK1E, CSRP3, CPT2, CP, CPNE6, CRYAB, COX6A2, CSNK2B, CSNK2A1, CTCF, CPE, CPOX, CREBBP, CSTB, CTDP1, CRIPT, CPLX1, CRYL1, COX8A, CSTF2T, CTBP1, COX5A, CPT1C, CRB2

Column: 41525_2024_436_MOESM1_ESM.pdf-18-COX4I2_1
Genes (44): CSNK1E, CTH, CSNK1G1, CSTF2, CSNK2A1, CSPP1, CTDP1, CSTB, COX8A, CRBN, CPA6, CSNK2B, CRYL1, CSDE1, CRADD, COX6A2, CTCF, CPT1C, CRB2, COX6A1, COX7B, CPNE6, CPT1A, CPE, CREBBP, CP, CPOX, CPLX1, CRAT, CRLF1, CRYAB, CTBP1, CSRP3, CSGALNACT1, CPS1, COX5A, CSF1R, CPT2, COX6B1, CTC1, CTNNA1, CRIPT, CSNK1D, CSTF2T

Column: 41525_2024_436_MOESM1_ESM.pdf-19-CTNNA2; 41525_2024_436_MOESM1_ESM.pdf-19-CTNNA2_1
Genes (42): CTNNA3, CUL7, CUBN, CYB5R3, D2HGDH, STEEP1, CTNND2, CTR9, CTSD, CYP3A4, CUL3, CTU2, CTSC, CYP7B1, CYFIP1, TKFC, CTSA, DBH, CTNS, DARS1, CTTNBP2, CWC27, CYP24A1, CYFIP2, DAG1, CTSK, CWF19L1, CTNNB1, CYC1, CX3CR1, CTSF, DARS2, CYLD, CUX1, CYP27B1, DALRD3, CTNND1, CYP2U1, CYP27A1, CUX2, DAB1, CUL4B

Column: 41525_2024_436_MOESM1_ESM.pdf-20-DBT; 41525_2024_436_MOESM1_ESM.pdf-20-DBT_1
Genes (44): DCAF17, DENND2A, DDX53, DDB1, DCPS, DEGS1, DDX11, DDX59, DCLK1, DGCR2, DEAF1, DCX, ESS2, DHCR24, DCTN5, DDC, DGKZ, DCHS1, DDX1, DDX3X, DCXR, DENND5A, DDB2, DDX23, DEPDC5, DGCR8, DGUOK, DDX54, DGCR6, DDX50, DDX24, DDR2, DES, DDX6, DDOST, DCTN1, DCAF8, DGAT2, DDHD1, DDX47, DCTN2, DCC, DCAF15, DDHD2

Column: 41525_2024_436_MOESM1_ESM.pdf-21-DHCR7; 41525_2024_436_MOESM1_ESM.pdf-21-DHCR7_1
Genes (43): DHX16, DIS3L2, DLG3, DKC1, DMD, DLAT, DIAPH1, DLL4, DLG5, DNA2, DIP2A, DHODH, DMKN, DMPK, DLG4, DHTKD1, DMBT1, DNAH3, DHX34, DIP2B, DLX6, DLX3, DLL1, DHPS, DHX32, DLX5, DIAPH2, DLGAP1, DMBX1, DHX37, DHX58, DHDDS, DIP2C, DICER1, DMXL2, DLC1, DLD, DISP1, DHX30, DLG2, DHRS3, DLG1, DHFR

Column: 41525_2024_436_MOESM1_ESM.pdf-22-DNAJA1; 41525_2024_436_MOESM1_ESM.pdf-22-DNAJA1_1
Genes (35): DNAJA3, DNAJC21, DNM2, DNAJC5, DNHD1, DOP1A, DNMT1, DPM3, DNM3, DOK7, DPF2, DNM1, DOCK8, DPYSL2, DNAJC12, DPH2, DNM1L, DNAJC19, DNAJB2, DPM1, DOCK3, DPP6, DPAGT1, DPM2, DPYS, DPH1, DOCK6, DOLK, DNAJB6, DNMT3A, DOCK7, DONSON, DNMT3B, DNAJC6, DPYD

Column: 41525_2024_436_MOESM1_ESM.pdf-23-DPYSL3
Genes (44): EFTUD2, ECM2, DSE, EFNB1, ECE2, ECM1, DVL1, EEF1A2, DYNC1I2, EDC3, DUOX1, DYRK1A, DYRK4, ECEL1, DYSF, DVL3, ECI1, EEF2, DUOX2, EEF1D, DUOXA2, EDNRB, EBF3, DST, EFNB2, DYNC1H1, EED, ECHS1, DSC2, DSCAM, DSG2, DSTYK, DYM, EGF, EARS2, DTNA, DVL2, DUX4, DTYMK, DSP, EEF1B2, DRP2, EFCAB5, EBP

Column: 41525_2024_436_MOESM1_ESM.pdf-23-DPYSL3_1
Genes (45): DUOX2, EARS2, EFNB2, EEF1B2, EFCAB5, ECHS1, EFL1, DVL3, DSTYK, DYNC1I2, DSC2, DVL1, EEF1D, DTYMK, ECEL1, DYNC1H1, EBP, EFTUD2, EFNB1, EGF, DTNA, DYRK4, DUOXA2, EDNRB, DUX4, DSE, DUOX1, DSG2, DYSF, DRP2, ECE2, DYM, EEF1A2, ECI1, EBF3, ECM1, EDC3, DSP, EED, ECM2, EEF2, DYRK1A, DSCAM, DVL2, DST

Column: 41525_2024_436_MOESM1_ESM.pdf-24-EGFR; 41525_2024_436_MOESM1_ESM.pdf-24-EGFR_1
Genes (37): ELMO2, EML1, EIF2AK3, ELAC2, EMG1, EIF4A2, EIF2B5, EIF5A, ELOVL4, EIF4G1, EIF2B3, EHMT1, ELMOD1, ELN, EMC8, EIF4A3, EI24, EIF2B4, ELP2, EML3, EGR1, EMC1, EIF2B1, EIF2S3, EGR2, EMD, EIF6, EGLN2, EIF2B2, ELANE, EIF3F, EMC10, EIF2AK2, ELOVL5, EIF2A, EIF2AK1, EIF4A1

Column: 41525_2024_436_MOESM1_ESM.pdf-25-EMX2; 41525_2024_436_MOESM1_ESM.pdf-25-EMX2_1
Genes (34): ERMARD, ESR2, EPHA5, ERCC5, EPRS1, ERCC1, EPB41L1, ETFA, ESCO2, EPHB6, EPCAM, ERBB3, ETFB, ENTPD1, ERCC6, ERCC6L2, ERLIN2, ENO3, ERF, EPB41L4A, ERCC3, ERLIN1, EOGT, ENG, EPG5, EP300, ERCC2, ENO2, ERCC4, ERCC8, EPHB2, SELENOI, ERBB4, EPM2A

Column: 41525_2024_436_MOESM1_ESM.pdf-26-ETFDH; 41525_2024_436_MOESM1_ESM.pdf-26-ETFDH_1
Genes (41): EXOSC5, HYCC1, ETHE1, TAFA1, EXT2, EXOC2, EXOSC3, FAM120C, EYA4, FAAH2, ZBED8L, FAH, EXO1, EVC2, FAM20C, FAM177A1, TOGARAM1, EZR, FAM120AOS, EVC, EXTL3, EXOC3L2, CFAP144, FAM111B, VCF1, FAM111A, EXOC8, FA2H, FAM149B1, EYA1, EXOSC2, EXT1, EZH2, ZBED11, RETREG1, EXOC7, EXOSC8, EXOSC9, FHIP2A, FAM222A, ETV6

Column: 41525_2024_436_MOESM1_ESM.pdf-27-FAM46A; 41525_2024_436_MOESM1_ESM.pdf-27-TENT5A
Genes (38): FARSA, FANCI, FAM91A1, FAT4, FANCB, FANCG, FBRSL1, FBP1, FARS2, FBLN5, FBXO11, FASTKD2, FBXO47, FBXL4, FBXL7, FBXO31, FBXL3, FANCL, FAS, FANCM, FAM8A1, FAM50A, FBN2, FBXO38, FAR1, FBXO28, FANCE, FASN, FAT2, FANCA, FANCF, FANCC, FBXO10, FARSB, FANCD2, FAT1, FAN1, FBXO7

Column: 41525_2024_436_MOESM1_ESM.pdf-28-FBXW11; 41525_2024_436_MOESM1_ESM.pdf-28-FBXW11_1
Genes (38): FEV, FLNA, FIBP, FGF8, FLNC, FCRL6, FLNB, FGD4, FEM1B, FLAD1, FDXR, FGF14, FKTN, FIG4, FGFR1, FEZF2, FH, FLVCR1, FGFR3, FDX2, FITM2, FGD1, FGF3, FLVCR2, FIGN, FGF13, FKBP14, FDFT1, FDPS, FGFRL1, FLG, FKRP, FGFR2, FHL1, FBXW7, FGF12, FLCN, FECH

Column: 41525_2024_436_MOESM1_ESM.pdf-29-FMN2; 41525_2024_436_MOESM1_ESM.pdf-29-FMN2_1
Genes (46): FREM3, FXN, MRM2, FTCD, FZD3, FRRS1L, GABBR2, FOXP4, FOXF1, G6PC1, FRMPD4, FUS, FZD2, G6PC3, FRG1, FMO3, FXR1, FOXR2, FRAS1, FUCA1, FOXJ1, FOXRED1, FOXP1, FOXP3, FREM2, FOXP2, FOXO3, FREM1, FMR1, FTL, FRMD4A, FTSJ1, G6PD, FTO, FOSL2, FOXI1, FRY, GAA, FMO4, FUT8, FCSK, FNDC3A, FOLR1, FOXG1, FSCN1, FMOD

Column: 41525_2024_436_MOESM1_ESM.pdf-30-GABRA1
Genes (35): GBF1, GCC2, GATAD1, GCDH, GABRA5, GALK1, GCH1, GABRG2, GARNL3, GALT, GATA2, GALNT18, GAMT, GATA6, GABRB1, GATA1, GCK, GABRB2, GALC, GABRE, GAD1, GBE1, GABRB3, GBA1, GALNT3, GABRA3, GALE, GALNT12, GBA2, GALNS, GATM, GALNT2, GATAD2B, GABRA2, GAN

Column: 41525_2024_436_MOESM1_ESM.pdf-30-GABRA1_1
Genes (36): GABRA2, GARS1, GATM, GBE1, GALNT12, GALT, GBF1, GATA1, GALC, GAD1, GATAD1, GATA6, GARNL3, GALNT3, GALK1, GABRB3, GABRB1, GABRG2, GAN, GALE, GABRA3, GABRA5, GCH1, GCDH, GABRE, GATA2, GCK, GABRB2, GBA1, GAMT, GCC2, GALNT2, GALNS, GALNT18, GATAD2B, GBA2

Column: 41525_2024_436_MOESM1_ESM.pdf-31-GCLC
Genes (42): GLE1, GJB3, GEMIN4, GDF1, GIPC1, GCN1, GCSH, GJA1, GJA5, GJA8, GLRA2, GFER, GFPT1, GLI3, GDI1, GFI1, GEMIN7, GK, GLI2, GDNF, GLA, GLRB, GGN, GLIS3, GFAP, GFM2, GLRA1, GJC2, GIGYF1, GLDC, GJB2, GDAP2, GET4, GGT1, GFPT2, GLDN, GLB1, GIGYF2, GFM1, GIMAP8, GJB1, GDAP1

Column: 41525_2024_436_MOESM1_ESM.pdf-31-GCLC_1
Genes (43): GIGYF2, GDF1, GLRA1, GLRB, GET4, GLI2, GLA, GJA1, GLB1, CBLIF, GCSH, GDAP2, GJB3, GJC2, GLDN, GEMIN4, GJA5, GIMAP8, GLE1, GLI3, GFER, GDAP1, GFM2, GFAP, GDI1, GJB2, GEMIN7, GLIS3, GJB1, GLDC, GCN1, GK, GIPC1, GDNF, GGN, GFPT1, GFM1, GGT1, GFPT2, GFI1, GJA8, GIGYF1, GLRA2

Column: 41525_2024_436_MOESM1_ESM.pdf-32-GLRX5; 41525_2024_436_MOESM1_ESM.pdf-32-GLRX5_1
Genes (44): GNA11, GPHN, GOLGA2, GNB1, ADGRG6, GNB2, ADGRG1, GPAA1, GNB4, GNPTG, GON4L, GNAL, GORAB, GNMT, GNPTAB, GLS, GOT2, GPC4, GPC3, BICRA, GMNN, GMPPA, GPM6A, GNAO1, GOSR2, GNE, GPD1L, GMPPB, GNPAT, GPR52, GNAI1, GPI, GLYCTK, GLUD1, GNAQ, GNS, GPD1, GLUL, GPR37, GM2A, GPR139, GNAS, GNB5, GNAI2

Column: 41525_2024_436_MOESM1_ESM.pdf-33-GPR64; 41525_2024_436_MOESM1_ESM.pdf-33-ADGRG2
Genes (38): GRIA1, GRIN2A, GRIK2, GUSB, GPS1, GRN, GRIA2, GRM1, GTF2H5, GREM1, GUCY2D, GRID2, GRIP1, GUF1, GYG1, GTF2E2, GPX4, GSPT2, GTF3C1, GTPBP3, GPR88, GSS, GRHPR, GTF3C3, GSE1, GSX2, GRAMD1B, GRIK4, GTPBP2, GPSM2, GRIN2D, GRIN1, GRIA3, GRIA4, GRM7, GRIN2B, GPT2, GRHL2

Column: 41525_2024_436_MOESM1_ESM.pdf-34-GYS1; 41525_2024_436_MOESM1_ESM.pdf-34-GYS1_1
Genes (37): HELLS, HEXA, HESX1, HECW2, HAAO, HADHA, HCCS, HEPACAM, HDAC3, HCFC1, HEPHL1, HECW1, HARS2, HELZ, HARS1, H3-3A, HEATR5B, HDAC4, HCRT, HDAC8, HABP2, HADH, HERC1, H3-3B, HEMK1, HCN1, HDAC6, HADHB, HACE1, HACL1, HCN2, HAX1, GYS2, HCN4, HDAC1, HERC2, HAMP

Column: 41525_2024_436_MOESM1_ESM.pdf-35-HEXB; 41525_2024_436_MOESM1_ESM.pdf-35-HEXB_1
Genes (46): HPCA, HNRNPH1, HMGCS2, HNRNPA2B1, HOXB13, HNRNPH2, HID1, HMGCLL1, HNRNPDL, HIRA, HGSNAT, HNMT, HMGCL, H1-4, HNRNPU, HNF1B, HIVEP2, HMBS, HMGXB3, HNRNPK, H3-4, HHAT, HMG20A, HNRNPR, HNRNPL, HOXD10, HNRNPA1, HK1, HPD, H2AC6, HFE, HOXA1, H1-2, HJV, HLCS, HOXB1, HMGB3, HINT1, H4C16, HMCN2, HIBCH, HNRNPD, HNF1A, HOGA1, HIVEP3, HGD

Column: 41525_2024_436_MOESM1_ESM.pdf-36-HPDL; 41525_2024_436_MOESM1_ESM.pdf-36-HPDL_1
Genes (42): HSPG2, HSD17B10, HRAS, HTR7, IER3IP1, HYAL1, HSPB1, HTRA1, HSPB3, IFT74, IARS2, HSD3B7, HPS1, IDH2, IFT43, IARS1, HSPB8, IFT27, IFT172, IBA57, IFT52, HTT, HPS6, IDS, HTRA2, IFT57, CILK1, HS6ST2, HTR2A, IDUA, HSPA9, HSD17B4, HYLS1, HSPD1, HUWE1, IFIH1, IFT140, IFRD1, IDH3A, HS2ST1, HPRT1, IFNG

Column: 41525_2024_436_MOESM1_ESM.pdf-37-IFT81; 41525_2024_436_MOESM1_ESM.pdf-37-IFT81_1
Genes (43): INPP5E, IQSEC1, IGF1, ELP1, ISCU, INIP, IKBKG, ISCA1, IRF2BPL, INPP5K, IGF2, IGFBP4, IQSEC3, IL1RN, IL1R2, IGHMBP2, INPP4A, KLHL27, IL6ST, IMPDH2, INTS1, INTS8, INO80, IMMP2L, ILF2, IL1RAPL1, ILK, IPMK, ISLR2, INA, IMPA1, IRX5, IQSEC2, IGBP1, IGF1R, ILF3, CRPPA, IREB2, INTU, INF2, INSR, ISCA2, IL1RAPL2

Column: 41525_2024_436_MOESM1_ESM.pdf-38-ITCH; 41525_2024_436_MOESM1_ESM.pdf-38-ITCH_1
Genes (38): KCNA1, ITPR3, JPH3, ITGAV, JUP, KCNA4, KANSL1, ITSN1, KBTBD13, KANK1, ITPA, ITFG2, ITGA11, JAM2, JAG1, JMJD1C, IVD, JAM3, KCNB1, KAT6A, KCNA2, KALRN, JPH2, IYD, KARS1, ITPR1, JKAMP, KAT8, KCNA5, KAT5, ITGA7, ITM2B, KCNC1, KATNAL2, KAT6B, JARID2, KATNB1, ITIH6

Column: 41525_2024_436_MOESM1_ESM.pdf-39-KCNC2; 41525_2024_436_MOESM1_ESM.pdf-39-KCNC2_1
Genes (25): KCNE1, KCNK6, KCNE2, KCNK4, KCNN2, KCNK3, KCNJ6, KCNJ5, KCNJ12, KCNJ1, KCNC3, KCNJ2, KCNQ2, KCNN3, KCNJ11, KCNH1, KCNK9, KCNMA1, KCNH2, KCNJ10, KCNJ8, KCND3, KCNK18, KCNE3, KCNQ1

Column: 41525_2024_436_MOESM1_ESM.pdf-40-KCNQ3; 41525_2024_436_MOESM1_ESM.pdf-40-KCNQ3_1
Genes (37): KDM6B, KCTD18, KDM2B, ARFGEF3, KDM5C, KCTD17, KIAA0586, FAM234B, KCNV1, CIP2A, KIAA0232, KDM1A, KIAA0753, KIFBP, KCNT2, KCNT1, LNPK, BLTP1, KDM6A, MYORG, WASHC4, KCTD7, KDM5A, KCNS3, KCNQ5, ICE1, RIC1, KDELR2, KCTD3, RUBCN, KDM4C, WASHC5, KDM4B, KDM3B, KDM5B, TMEM94, KATNIP

Column: 41525_2024_436_MOESM1_ESM.pdf-41-KIAA2022; 41525_2024_436_MOESM1_ESM.pdf-41-NEXMIF
Genes (43): KIF3B, KIF11, KMT2B, KIF1A, KLC2, KLHL41, KIF21A, KLLN, KIF1C, KIF1B, KIF15, KIF2A, KLHL9, KPNA7, KIF16B, KLHL7, KIT, KIF5A, KMT2A, KMT2E, KLF7, KIRREL3, KIF14, KIF26B, KLHL40, KMT2C, KIF26A, KLF13, KIF21B, KIF23, KLHL15, KLC1, KIDINS220, KLHL24, KRAS, KIF5B, KMT2D, KIF4A, KPTN, KIF13A, KLHL33, KIF5C, KIF7

Column: 41525_2024_436_MOESM1_ESM.pdf-42-KRBOX4; 41525_2024_436_MOESM1_ESM.pdf-42-KRBOX4_1
Genes (41): LARS2, LAMP2, L2HGDH, LAMB1, LDB3, LAMA2, LCAT, LIAS, LDLRAP1, LDHD, LARP7, L1CAM, LIG4, LEMD2, LENG8, LAMB2, LAMA1, LETM1, P3H1, LARP4B, LAMA5, LARS1, LINGO1, KY, LHX3, LAMC3, LDHA, KYNU, LBR, LIMS2, LAMC1, LGI4, LDLR, LGI3, LARGE1, LAS1L, LAMA4, LGI1, LCT, LAGE3, LEO1
